Paper: PMC9449932 (part 1 of 2)
Gene lists read by software from the paper's tables and supplementary files (Rummagene). Names were converted to human gene symbols, whatever the organism studied; row order is not kept.

Column: 41392_2022_1156_MOESM2_ESM.xlsx-Table_1-Gene_name
Caption: mock infection (M) for global ubiquitinomic and proteomic analyses using mass spectrometry (MS) (Fig. **1**)  Supplementary Tables
Genes (2387): TPX2 MRPL34 NTN4 GINS1 METTL3 EYA3 DHFR MARVELD2 HDGFL3 ZMYM1 FSCN1 TOMM7 HSPA13 RNF181 MED18 RRAGA FAM32A ERAP1 GPN3 IFT172 RBM3 ZCCHC9 ZNF830 TUBA1A RIDA FUT8 GSKIP CNP ZC3H7A TRMT61A DCAF11 PLSCR3 SIRT1 TPT1 MYO1B CSTB BLM ZDHHC21 CTSS REPIN1 SNX9 DCAKD ICAM1 REL ATP5MF UBE2C CLTCL1 AGPAT1 POGK MICU1 P4HA2 NMRAL1 RCC1L TMEM126B TMEM9 TTC7A SLC12A4 PSMB10 FYTTD1 SMC6 TRIM22 TAB1 GGT1 MBNL2 BLOC1S3 RNF123 OXCT1 SDSL SNX13 ANXA4 STAP2 MCM3 FXYD3 RGN C2orf69 ARV1 FEN1 HDAC2 UGT2B15 RFC1 RAB5B CCDC90B CYP2J2 KANK2 RC3H1 LIMK2 FN3K ELP4 PPP1R18 MTM1 CSDE1 ZYX CAD DHRS13 ITPK1 C5orf24 ZNF280C AHDC1 URM1 TM4SF4 HEXB PRXL2A MYH11 CENPM CKB RPS19 SQSTM1 NLE1 PDGFC RHOB TTC39A MAP1LC3B2 SEC61G SLC7A11 HSDL1 NANS LRRFIP2 TUT1 ENAM HOMER3 PPT2 TSPYL1 NFKB2 CEACAM6 SP110 SLC25A32 PCBP3 UGT1A6 DNAJC16 GRHL2 DSEL EIF2AK2 CMAS OAT ANO10 FCSK TARBP2 WFDC2 DDX31 SLFN5 MINDY3 ALG8 CLDN3 ANKEF1 SMAD5 TSR2 IFT74 HAUS3 DNM1 NOL7 GOLPH3 PRDX3 SSR3 ENAH PGM1 GPR180 DUT PKD2 CEP97 LSP1 TUBB8 SUPV3L1 TANC1 FMC1 FCHSD1 PECR MSH6 CYP24A1 TSC22D4 SOD2 SPC24 ACSS1 TMED8 RBPMS IFIH1 DHX35 DNASE2 SAMD9L TAF9 TMEM63A SIRT6 ZNF532 TARS2 LDHA FXR2 PPP4C CMBL CCL20 POLR1H AARS1 PYURF CZIB VPS18 KLHDC7A RXRB HSPG2 PYGO2 DPH1 PIGR THBS4 IFI27 UBR3 DCPH1 NCOA6 CERS6 FLYWCH2 PSMB7 NUCB2 RBCK1 ELF1 GIGYF2 IMPDH1 ELOVL1 URGCP MAU2 PNKD MRPL54 ZNF706 CD82 DNTTIP1 STX17 PLCZ1 VTI1B LRRC41 FHIP2B MYO1D CDC37L1 ORMDL3 DOLPP1 CA2 SMC2 GRN GPKOW XPO6 AIFM1 IAH1 DIAPH3 ARIH2 PDZK1IP1 SLC25A29 MTRR CINP PAICS PSMB8 CCDC124 CLN6 PINX1 AGR2 ACOT11 SLC39A11 TRMT6 ZCCHC17 CYB561 CMTM7 MIEN1 ARHGAP35 C1orf50 SFXN3 RIPK2 ATP6V0D2 MTX3 PCIF1 RIOK2 INTS7 TTC5 GSDMB SLC19A3 G6PC3 MED30 CTU2 DMBT1 RPL3 APPL2 TRADD ZMYM4 ASF1B CASKIN2 DNASE1L1 RAB24 AP1S3 GMPS PIGA ERI1 BCR NIP7 CCDC88A FAM111B OAS1 TUBGCP4 MECOM CEP170B ICA1 UBE2H VRK3 SHPK USP11 MRPL57 PRMT1 HPS6 SLC25A36 DHTKD1 ARL5A PACSIN3 TGFBR2 ZC3HAV1L PLEKHA6 CACTIN TMC5 NSF ZMYND8 MVP KLHDC10 SORT1 SNRNP40 BUD13 TMT1A CASP10 PBRM1 SEZ6L2 ACY1 FHIP1A STX5 SLC25A4 PHACTR4 URB2 PSAP GOLM2 HKDC1 PLEKHA1 TJP1 RGS3 YTHDF3 IARS2 ARG2 HDAC6 RPL7 VPS13A RRM2 GAN POLR2L PPTC7 GRK6 NUMBL KRTCAP2 B2M C9orf78 ATP13A3 COXFA4L3 RABGEF1 INF2 GSK3B C7orf25 VIL1 GDPD3 KIF14 HPF1 KCTD5 TMEM179B NUCB1 NOB1 HPDL GRB10 NAXD HLA-C STX2 THEM6 CDIPT RASA2 QSOX1 STAT3 PRR15L DNMT1 ATPAF1 NOL3 TRNAU1AP KPNA4 PALLD NCAPD2 FAM177A1 DAP MGAT1 ELP3 TMEM87B HSPA2 STXBP6 STMN2 DHRS9 HERPUD2 SPAST UBE2S DDR1 LAP3 RABGAP1L SHMT1 TMEM51 ARHGEF12 NUP43 GTF2F1 SDCBP2 CSRP2 ANXA1 ATG5 PRXL2B SCOC MICAL3 UBR1 TMEM160 TINAGL1 LRRC14 GNPTG MCMBP RMND5A FBXW11 TFDP1 ITPKC COMTD1 ERLEC1 MLH1 DEPDC1B SLC35A3 NCOA3 CFAP36 WRNIP1 SRSF8 PRPSAP1 PROCR ERO1A CXCL1 DPY19L4 SCAP CNTRL IRS1 DVL3 TSC2 RND3 AMFR TTC39C ID1 SPP1 MRPS6 DYNLL2 EHF MDK SF3A3 COPRS ANXA10 MRPL51 PCYOX1L ORMDL2 COQ3 LRRC8C LENG8 SYDE2 TRIM2 TSPAN14 MRM2 NOP9 EPS8L3 PRC1 TRMT13 UBE3A ANLN ARHGDIB SIGMAR1 FEZ2 CRBN SCYL3 HEMK2 ANKRD10 ZDHHC4 UBN1 LDHD PGM2L1 PPP4R3B STXBP1 NOP53 POLD3 AIDA CRELD1 KDF1 FLCN FOXJ3 PLA2G4A AKR1D1 MAN2C1 RFC5 USP47 STEAP1 TTLL12 PSPH FBXO4 ASS1 YPEL5 TRAF6 UBE2E2 RFX5 CHD1L WDR89 SMAD4 LDLRAP1 STON2 ACP2 ECH1 ESS2 PEX3 GOLIM4 METAP1 TTC13 RAP1GAP C2CD5 MYO5C FBXO11 MAVS ZNF428 PEX11B USP40 CARD19 ECT2 AGMO REEP4 PUDP STAU2 UGT2A3 CEP85 FOCAD CD63 ERC1 BICC1 STX4 SAP30BP SLC27A2 RABEPK NCAPG F3 GOLGA1 NAA30 RPAIN SYS1 NCKIPSD PRKCZ MANEA ISG15 RAB3A AKR1C2 RPS7 STMN1 NIPSNAP3A ALDH2 IDH1 PARP2 P2RX4 ACTN2 GTF2B DNAJC19 GRB14 PTER NEU1 MEST EEF1A2 SNX18 ZNFX1 EPS8L2 COX16 TRIM59 ADD1 PTTG1IP CDC42EP5 OAS3 UNK RHBDD2 STEAP2 SCAF1 ADCK5 MSN DIMT1 POT1 RPAP2 RREB1 SELENOS ATP1A2 ACTR6 KANSL3 TUBG1 BPTF PPIL2 POGLUT1 FICD SH2B1 ALDH6A1 USP8 SERPINA3 AKT3 CFL2 ZNF512 RHOF FTSJ1 SYNJ2BP GLA SPATS2 MTERF3 ZWILCH PCGF2 ARFGAP3 ASAH1 KNSTRN FRG1 LTN1 ARHGAP21 SUN1 SPG21 GINS3 CMPK2 GOPC SACK1D MAN1A1 TAPBP PSMG3 CDS1 SACK1B SHMT2 CLDN2 DHX57 NXT1 CDKN1B TRAM1 EEFSEC DHX32 XDH HBA1 BCKDK SUCLG1 HEBP1 SMYD3 METTL5 SLC25A46 IFI16 ZNF787 CCN1 RPUSD2 MAD2L1BP H6PD USP34 COG7 UBL5 RTP4 ANAPC16 VPS41 GINS2 EEA1 GHDC LYZ LAD1 TRIM21 TOPBP1 NUDT15 SH3GL1 CD55 CLCN3 CCDC126 NR2E3 SLC41A3 AJUBA VHL RPS15 RAB3D LENG1 QSOX2 RRS1 DAB2IP TNFAIP2 VPS8 RAB34 PUS3 MECR RIGI TADA2B MKRN2 ASMTL ATP2C1 TRPT1 USP24 TMED5 NSMCE4A PDE1C NFATC2IP EP400 PRKCA C12orf76 UGT2A1 MICB NSUN4 KBTBD2 SLC39A7 KIF22 SHKBP1 LY75 CNNM3 ABT1 TBC1D17 ARRB1 SELENOT HGH1 LEMD2 CADM4 POLR1A GLIPR1 HOMER1 PDHX USP18 PHC2 SIL1 HLA-A ALOX5 ABCD1 PI4KB NDUFAF6 PTGS2 AURKB DECR1 BPHL LAMB1 SLC1A1 DYM ZNG1A WFDC11 IFITM3 GLUL PTPN14 MRTFA ATP6V0A2 CAMK2B STAT2 LARP4 DDX21 SPCS1 ILRUN APLP2 ZPR1 POLA2 RLIG1 MAPKAPK2 ACP6 MTERF4 MED27 RAD18 HLA-DRA SAAL1 SLC1A4 GSTCD ARK2N BRAT1 KCNK6 AXL MINDY2 MAPK8 DAAM1 GPATCH1 RARRES1 SLC38A10 CAVIN3 H1-0 COPS3 SERBP1 SMAGP POLE RRAS2 LPCAT4 GUF1 TMUB2 GALNT10 EDEM3 RIN1 PSMD2 GTF2A1 ABCC3 CCL28 DHPS CC2D1B ANK2 GPN2 MAPK15 PDLIM2 PRSS22 DCAF16 WARS2 IPO4 TSLIG1 IRAK1 NFATC2 IGBP1 RAB11FIP5 TRMT2A PARP9 ANKRD13A CLN3 CASP2 BAK1 FAR2 MRS2 COX7C MON2 TMED7 MLF2 DHRS7 LOXHD1 FDXR TMEM192 RAB6B GPAT3 PPP2R1B PIGQ SRM HSPA1L HELZ2 PLBD1 CYP20A1 FSD1 ALG10B TRAPPC6B PIK3AP1 RSBN1L UGT1A10 TRIM32 RNF31 DYNLT1 PTPN3 FLNA MICAL1 KTI12 SEC11C ARHGAP36 SASS6 TMEM65 MMS22L COMMD5 NPNT SPNS1 COX19 LLGL1 POLR2H SORD KCP FUCA2 PCLAF SLC25A35 CYB5R4 STIM2 CASP1 PRAG1 TOM1 TMEM230 TBC1D2 RAPGEFL1 B3GALT6 MACROH2A2 NUTF2 DIPK2A CYP4F2 RFC2 RAB3IP PPAT CAV2 ARHGAP44 RABGAP1 LCMT1 SNCA FEM1C DNAJA1 H1-10 TMEM62 CTH GNS PGAP3 RIOK1 SFXN4 HACD2 NPEPL1 CHML ANAPC2 MKI67 PLEKHJ1 RNF14 GDF15 ACO1 ATRX SNTB1 RPL26 HLA-B FLOT1 NUF2 CRYL1 DBNDD1 NT5DC3 PLPBP STX12 SMYD2 GDAP2 TUBAL3 UGT1A1 CX3CL1 AKAP1 PAQR7 FKBP7 CAV1 RERE GDE1 RAPGEF6 MUC20 PPHLN1 FHIT OSBP2 SCARB2 CAST RCE1 DDX43 LAMTOR4 TOR4A NOM1 VAT1 DECR2 HEATR6 MICALL1 PIP4K2B KIF2C NMD3 FERMT1 ARHGAP29 RYBP HNF1A PPOX ANXA6 COMMD2 MAP1B TMEM38B PTRHD1 ATG101 H3-3A COMMD6 USP22 ATP5F1D RPS6KB1 CLDN23 ACBD6 DCAF13 NHERF2 LYPLAL1 RPP25 VSIR ABCF2 ABR CDKAL1 C1orf174 ZFP36L2 MYORG SNX14 USP16 BAZ2A RIOK3 HIGD2A CAPN5 FASN FPGS CGGBP1 IFIT1 ANO1 HSD17B2 CASP7 VGLL1 S100A14 CENPF UTP6 APTX HAT1 FUNDC1 COPS7A ACE2 INTS13 PAXIP1 YIF1B PDCD4 UBE2B PUS7 AKT1S1 KDELR2 AAMP TOMM5 CTTNBP2NL LSG1 COQ8B MGLL DOCK11 LRRC8D PACS1 KLHL7 PMS1 ERCC2 SLC61A1 TIMELESS C1orf52 ASB6 BRD8 TATDN3 ITFG1 CAVIN1 LMTK2 LSM14A PLEK2 RNF170 BIN3 CRIP1 HIGD1A SPC25 MGAT4B EIF2A EXT2 TSKU ALCAM CNOT2 STK3 MRPS11 RBMS2 PHLDA1 FIGNL1 BAAT UBE3B IFI35 ZNF148 CUL4A EPG5 CCNL1 NECTIN3 DNAJC10 ABTB2 AIFM2 DUS3L SERPINB2 GSTM3 ZGPAT LOC102724594 IPO5 SLC9A6 ACBD3 RBBP4 GOLM1 GGPS1 NLRP2 NAPB HADHB SPEN PEX6 RAB5A BRD4 WDR37 UBAP2 GALNT5 DHRS2 NDOR1 EZH2 NOL8 GEMIN7 SH3GLB1 RNF25 BPGM NDUFAF3 NAT14 MRPS24 DDX60L ZCCHC10 BACC1 DNAJA2 CAAP1 COX20 PPP2CB AP4S1 TRAF7 MAGED2 PLAAT3 DLST TSR3 EPPK1 ABHD14B CLDND1 YJU2 SMYD5 PDE3A C11orf68 IRGQ DHX38 H1-1 SVIP FXYD5 ADPRS LAMP3 SPATA31D1 NAA16 BLVRA VASP TMEM9B OXLD1 CTSA EIF4ENIF1 PHPT1 SLC25A19 MAFF MBOAT2 MUC5AC PURA TRIM47 BRI3BP SLC35B1 RNF2 SLC25A12 PDPR LGALS3BP DLAT CCND1 NT5DC2 POLR3B DHX34 CDK1 TBC1D22B VGLL4 INTS10 ARSA IGHMBP2 HOMER2 PDP1 NADSYN1 TMEM186 SPAG5 IMPA1 ABAT SLC44A4 HAUS6 FHIP1B CRYZL1 SAMD12 TJP3 RBMXL1 POLR3E WNK2 ERCC6L MEOX1 FKBP11 CDC23 MECP2 PLSCR1 ISCA2 GALM SRPK1 PRIM2 ISOC1 TTC39B TLCD4 SMTN DNAJC17 GNG10 VCPIP1 CUX1 SCAI RBM5 RNF5 RPUSD4 UAP1L1 CARD6 PPIL4 AKAP17A PEA15 MYO9B TANK ZFYVE21 SAP130 POLR1G PHLDA2 CEACAM7 ABRACL SCARB1 TNIP1 CWF19L2 NUDT5 PLLP CXCL6 TRIM16 MTA1 GRB7 POP5 ADAM28 G3BP2 CHD1 TVP23B ASB9 WDSUB1 CLP1 DDX59 MAPDA HSPB1 NIBAN2 RETREG3 CUTC CDC42EP4 PSMG4 C1orf35 CFAP298 CHTF18 SELENBP1 NME3 HDAC10 UNC13D SYTL2 GAK PON3 POLD1 BEND3 HAUS2 AP1AR LITAF NLRP3 SENP8 VTI1A CTSC GPN1 SMG9 CD58 PLD3 AAK1 PPM1H WDR6 AMMECR1 ACSM3 CXorf38 CBLC SMC5 XYLT1 ZNF668 ALG6 SQOR TMEM161A HAUS1 SEMA4B GRAMD2B UPP1 IFRD2 NAA40 LYRM4 KPNA3 GALC SIRAL2 RAI1 MAX MLLT3 ARMH3 PNPLA4 MRPL30 FANCI GTPBP2 GABARAPL2 SENP2 TONSL FAM89A COL18A1 PNPT1 PEX14 RPL26L1 TMEM169 HEXA TAMM41 TMBIM6 CHST4 ATP6V0C TLK1 GOSR2 CXXC1 EFNB1 YIPF2 YBX1 SDE2 AKR1B10 FKBP8 C17orf75 CPD H2AC21 CAMLG CYC1 CHCHD10 KCTD9 SLC20A2 RPS6KA4 NDUFB3 PSME1 SPTBN2 RBBP7 FBLIM1 AGR3 FAM133B SLC43A3 FARP1 BCL2L15 EPHB4 GGA2 TOLLIP PEG10 PHF10 SGK2 REV1 TFAP4 DMAC2L DIAPH2 TMEM35B PTK7 METTL21A SLC39A9 NAGK ECHDC1 RAB1B SAMHD1 ACTL6A PYROXD1 NCCRP1 DYRK1B HERC5 UBXN6 EIF4E2 C1orf198 MTMR3 CRIP2 SLAIN2 TSEN54 VARS2 WDR41 PDE6D RPL21 SPRYD4 METTL2B TFRC NMI TMEM128 ALDH3A2 NEK5 ACADSB YES1 DNAJC1 MED4 MASTL FLOT2 CDPF1 UIMC1 SDF2L1 RETREG2 CKAP2 MAP3K4 CLUH CHM TANGO2 CYP4F11 SAMD9 BDH1 PSEN1 HIPK4 RBPJ KIAA0930 TMEM184A PMF1 DTD1 KIF2B ANKS3 ITGA1 TPCN1 TSTD1 SHFL UBL7 STAM BLTP3A HSPE1 DUSP12 ATF7IP C6orf132 UBXN1 ZDHHC20 CMC2 CTNNA2 IQGAP2 NOMO3 SUOX APP FNDC3B AGA RFT1 MED28 NQO1 NKIRAS2 MAN2B1 CHMP1B DDX5 SDHAF2 B3GLCT HINT3 SPRR1B CHAC2 RTF1 AGL MSL1 SPIN1 PIP5K1A UBA5 NUP153 USE1 ELOA MANEAL PCCB SPOUT1 MED31 NRM SLCO4A1 DAPP1 ISG20 UPRT CPNE4 MTMR9 AMN1 CRB3 APH1A MPV17 CIP2A SLC75A1 BSPRY ARFIP2 CEP20 CDCA8 OSBPL7 TMEM69 WDR74 VKORC1 TNPO3 DMAC2 KCTD21 ARL6IP1 GIT2 EOGT TRPM4 MST1R DDC AGFG2 TBCD RAI14 EAF1 GEMIN5 PPP1R14B KBTBD4 RBBP6 FHL3 SMIM11 CDC42EP1 SCPEP1 ESF1 DLGAP5 RPP38 ANAPC1 HYI KIF21A GBP3 MED22 COL6A1 SBNO1 NAMPT NDUFA3 CYB5B TLE5 TMEM59 GBP4 RNF213 BORCS6 PBXIP1 MARS2 FBP1 SPRR3 HPS3 AMOTL2 UCK2 BET1L PSME2 PDK3 SPOCK2 TAP2 CTSH LXN SETD3 USP48 UBE2A WDR59 TTC33 IPO7 SH2D3A EMC3 KCTD12 HAUS8 NKRF BSG PCF11 HMGA1 SFT2D3 TRIM31 TRIT1 WDR48 LYSMD2 USF1 KMT2A ARL1 ZMYM2 DBI AIG1 DNAJC21 ARNT DSP USP3 ALG12 RSRC1 USP33 XPO4 CYB5R1 GMEB2 SPR MCM4 GMDS ALDH3B1 VDAC2 TENT4B VAPA MRPL18 PIEZO1 GSTZ1 MRGBP EIF4G3 TCEA1 PRIM1 PYCR3 TAP1 CACUL1 PSMB9 CWC15 ESRP2 CHMP7 CLK3 SLBP PAXBP1 RBM19 NSRP1 CIB1 SACK1F ATP7A H1-2 SP4 DPH2 KLF5 ATP1B3 LCN2 PARP10 ELOF1 SRXN1 HP1BP3 GEMIN4 SCD5 GNA13 GUK1 PNKP CDCA3 FTH1 TFPI2 TMEM102 FIRRM IFIT3 TAOK2 PI4K2A THADA GBA1 CHAF1B CHPF ARL14 BAIAP2L2 C5orf15 ADGRF1 MBP MAPKAPK3 GSDME STEAP3 CROCC MYLK DROSHA UBE2T RALBP1 DMTN AKTIP RAB8B GLB1 AQP11 INTS4 NFYA B4GALT4 HEXIM2 BPNT1 CCPG1 ADAR PHGDH NBEAL2 NAGA FJX1 ENPP5 AP1S2 LSM7 LARP1B MPDU1 SUMO3 CDR2L THAP11 UBE3C DCDC2 MCEE ACSL3 CT83 NIBAN1 MOB2 UBE2K PHF5A COMMD1 SMIM8 ARFGEF3 MGST2 OAS2 CSNK1G1 RDX TMEM41B TMEM135 ARRDC4 LSM5 TCF12 CEP164 EPS8L1 PTMS PRKRIP1 NOSTRIN CTDP1 UBAC1 CBX8 CIAO2A DTX3L PTGR1 MX2 TRIM26 YKT6 ADI1 FYCO1 UMAD1 MALSU1 LMAN2L DNAJB12 WDR24 DYNLT3 FSAF1 SKA1 CPSF4 TTF2 VAMP7 CD40 LIMD1 CSE1L ARL15 CCN3 ERI3 BCAS3 ZHX2 DSTN SPP2 DPM1 GALNT12 OTUB2 TPRG1L C3orf38 YBX3 BAG2 SLC66A3 PPM1F NFYB ATP6V1H COMMD4 RBM42 UNC119B RRM1 ATXN2 SMARCA4 XRCC4 FANCD2 TMEM106B TGS1 NDUFB7 GBP1 DHX33 BMP2K POLR2I PANK2 IFT38 TXNRD3 CLU XAB2 GPT2 PGP FAM50A CDK2 PEMT ACOT1 ADGRG1 ATPAF2 MBD1 RAP1A ITGB4 PPP4R2 VPS26B ATXN3 FXN ARRDC1 ZFP91 ARL3 BOLA1 FHIP2A SNX7 WDHD1 MGAT2 TIMM22 UBE2L6 EHD2 HPCAL1 STEAP4 C4orf33 MKLN1 EMD HLTF METTL14 CUL1 RAB8A EHMT2 SLC25A11 TYW3 HAUS7 MIMS1 MAP3K2 ANXA13 ITPR2 IFIT2 DDB2 TXNDC11 DTNBP1 GALNS MTHFR TRIM65 RABEP1 GNE ELF3 NISCH MAPKAP1 RMND1 RIMOC1 PPM1L DPP4 MMGT1 CHURC1 STK38L ULBP2 GABPB1 RUNX1 RNASEH2C MRPS16 HINT2 RB1 CMTR1 FUNDC2 SNIP1 KCTD10 RWDD4 SZRD1 CMPK1 F8A1 SURF2 PPDPF USP4 CLIP4 INTS15 PQBP1 EXOC6B FDCSP MAN2B2 DDX60 AGTRAP CD59 RP9 PCNA NTMT1 TUT7 IDNK MAP3K20 NR2F2 STAT1 RBM26 TOR1AIP1 GCLM DDB1 ME3 NUFIP2 C6orf136 SLC29A1 SFN DERL1 KHDC4 C3 RANBP9 GPR107 CYFIP2 VANGL1 PLA2G15 RDH10 GTF2H3 LIG1 TIMM29 MYEF2 LAMP2 GATC RABEP2 SCRN2 DISC1 ARHGEF5 PTBP3 GLDC MNS1 ANK3 COX17 AHNAK DHX37 INTS5 BIRC6 DGLUCY ADGRL2 NIT1 SEL1L NUDC SIX4 AP3M2 GPATCH4 ATP5F1C ME1 RASA1 MX1 SLC4A2 CIAO3 MTFR1 DRAP1 DPYSL2 ALDH16A1 NRBF2 SLC35F2 RMP64 PRCC UPF3B ARHGEF18 SEPTIN6 HDDC2 ATXN10 PRMT3 KIF13B TMEM256 RIPK1 PTPRH TOR3A TBCC XPC MED9 PDZD8 TMA7 ASRGL1 IL18 TAGLN3 MYCBP PKIB PGPEP1 NOSIP FAT1 CTBS TK2 GRAMD4 TEX2 PNISR GRPEL2 CNNM4 GGH DTWD2 TRAPPC10 TRMT2B CALCOCO2 QPRT SERPINB9 BST1 DGKB GPX1 TELO2 FUT4 SH3BP1 B3GALT5 RPL36A NSMCE1 POLB NME7 MED8 NR3C1 ABCE1 RPS20 ORAI1 CREBBP FLRT3 NLRX1 DMAP1 RFX2 OS9 BORCS7 BZW1 GORASP1 TMPPE TCF25 EMB NDUFAF5 REPS2 DHX36 USP36 ENDOG PRKAR1A NHERF1 GSDMA B3GNT3 MCU CEACAM1 DSCC1 CEPT1 PLEKHG4 FTO DSN1 IMPDH2 PYGB LAMA4 WWC1 PFKFB3 YBEY HK2 MVB12A TMEM87A AGPAT3 C8orf33 PAIP2 SEC22A ENDOD1 INTS2 RHBDL2 PPIG RPUSD3 MACO1 MED17 TMEM147 LIMCH1 SPECC1L AK4 NCBP2AS2 TAF8 MTIF3 POLD2 CA13 ZNF451 ROMO1 BLOC1S2 GAA ACTBL2 COBLL1 PPP1R12C GLB1L2 SMC4 POLR2J3 IRF9 ACADM CDK16 PNPLA2 FAM241A TMEM222 RAB6D CYP51A1 NTPCR ZNF574 CYSTM1 FAHD2A WIPI1 INTS8 MLPH NUSAP1 ARL2BP ELP2 COG8 LAMB3 DPY30 CGREF1 HLA-DRB3 KIF11 ACTL8 PHETA1 SMDT1 CWC22 CD9 IFI44L PPP1CA COX11 TWNK ABITRAM STK39 POLR2G MICA ADNP TLE1 IQGAP3 SLC30A5 PML KIF23 FHOD1 MDN1 CPVL PBK GCDH HIBADH S100A16 ATAD2 MISP3 UBA7 THOC5 TOR1AIP2 ATP11B TTI2 UGT8 EIF4EBP1 NUP50 TXLNG TRIP13 GLRX TAPBPL NPTN POLE4 VSIG1 TRIM14 SPPL2A GPX8 NUP58 GOLGA5 LRRC8E TXNDC15 HARS2 SNTB2 TNIK VAMP5 EHD4 SNX24 HLA-DRB1 SRPK2 UBR2 TAF12 SH3BP5L SLC30A7 CABIN1 HGD MSRA NCSTN USP13 NACC1 TACSTD2 SLC16A3 PARVB TMEM11 MICOS13 KIF15 CLCN2 NT5C3A IL4I1 MRTFB TMEM109 SUSD2 ATP5MJ TBC1D13 NXT2 STX3 YIPF5 CMTM8 TRIM38 ARPIN TIMM21 DST MOB3A MEAF6 CDYL GORASP2 OTUD7B CDC20 SARS1 GOT1 RFC3 SESTD1 HDAC3 NCOA7 KEAP1 RPS6KB2 AFG2A CXCL5 ZFAND6 RRBP1 GALT SLX9 ROBO2 MRPL52 FAR1 ABHD16A STK4 ARAP3 CD320 OGFOD1 UBAP1 NECAP1 POMGNT2 ARL6IP6 DMXL1 MUL1 MAP7D1 IP6K1 RBKS ANKRD27 VIM TPPP3 BCAM TMEM181 PHLDB1 SYNE1 ZNF281 FBXL12 FABP1 BTF3 PEAK1 ZC3H14 TMEM115 FUCA1 ARHGAP8 MON1A SNX27 LUZP1 SPECC1 SGSM3 MTDH MAML2 GBP7 TTI1 ERO1B PPIC FA2H DDX18 CXADR UQCR10 TBCK ADIRF VILL SMARCAD1 FNTB TBP INPP5K SP100 LIPA RALGPS2 KYNU UCKL1 KNTC1 ZFTRAF1 OSTC SARAF SDCBP NAT9 SERPINB3 PUSL1 HADHA HLA-F SMG5 MFN1 C5orf22 SLC44A2 B3GNT2 CPT2 TMEM263 HMGCL RRP1B PSMB5 PSMG2 PLPP6 STAT6 TK1 PLCD3 AFG2B UMPS ATP5MK TMC4 CRYBG2 TMEM259 ACTA1 NBEA CHORDC1 ANAPC5 HS1BP3 DNAJB2 AP1G2 CDA POTEE TRUB1 MPC2 WASHC2C GNAI1 HOMEZ PPCDC ENOSF1 FAM3C WARS1 CTSB AAMDC FITM2 RALA PARP14 PLCB3 POLR3C GDA SGSH MLLT6 GSK3A PPP4R1 NSMCE3 INTS9 IBA57 TMLHE HNF4G ERAP2 RSAD2 PTK6 NDC1 TTPAL POLR2D CFB LARP6 MTMR2 MAPK1IP1L ECI2 LACTB2 MLLT1 SETDB1 GCA RNASET2 HSPH1 AGAP1 ENPP4 ABI2 DDX10 PARS2 TM4SF1 EPB41L1 HOOK2 EHMT1 SPIRE1 MOCOS RPL36AL GFPT1 CKAP4 ANKRD54 CTSE LGALS4 NCAPD3 NAALADL2 FRRS1 KCMF1 PPP1R13L SLC2A1 PC SLC35A1 STEEP1 BET1 DDX19B PLEKHM1 MTARC1 ZNF512B DENR PDE5A STARD4 EMC10 STOM CDR2 ATG2A HPSE TRAPPC5 TOMM6 HYPK NCAPG2 NECTIN4 UBP1 ATG12 SERINC1 ECI1 DSG2 CTDSP1 TMBIM1 LMBRD1 CDCA5 HABP4 TRAF4 KIF4A SS18 ATM MRPL24 OASL GNL3L NCAPH2 PATL1 MSH2 CERS2 TCF20 TMEM177 OMG LPIN3 ALDH1A1 FAM76B ULK3 OPTN AKAP9 PFDN4 CD47 H1-5 LMBRD2 C19orf25 GMEB1 SELENOH TRIM23 BNIP2 POLRMT THTPA MAGED1 TTYH3 CENPV PDLIM7 PDSS2 THOC6 TPD52 TAF6L TMEM164 ACOT13 TMEM258 POLG2 CYTH3 MIGA1 LGMN AMACR FLNC NKAP DCTN5 MAPRE3 LNPEP TBXAS1 LYSMD3 PLEKHF2 MED29 ISG20L2 URB1 PDCD2L PCK2 GGCX CDK18 CEP128 DCP1A PAAF1 MCRIP2 LYAR QNG1 KPNA2 GABARAP RBM24 ACYP1 FBXL20 LAMC2 TSEN2 WASHC3 PLCH1

Column: 41392_2022_1156_MOESM2_ESM.xlsx-Table_3-Gene_name
Caption: mock infection (M) for global ubiquitinomic and proteomic analyses using mass spectrometry (MS) (Fig. **1**)  Supplementary Tables
Genes (2117): TBC1D3E SLC28A1 MNT ONECUT3 PLCG1 BLVRA FHL2 TASP1 WDR77 RAB7B TUFT1 HDX RRAGD ALG1 TMEM138 GNE NDC1 LRR1 SLC43A2 TRMT61B NFE2L3 BICC1 BMS1 JSRP1 MRPS23 ANKRD37 CDK19 HSPA8 ZNF552 IFNGR1 POLR1F MAP3K9 SLC19A3 TIMM17A SESN2 RNF103-CHMP3 TNIP3 PMP22 ALDH4A1 GTF2H3 KBTBD6 CLIC6 EDA ABI3BP PLRG1 MT-ND5 TMBIM1 AGT MRM2 NUDT5 PEX11B NOLC1 RAB33B REC8 LRRK1 ACVR1C ZNF132 ATOSB SH3GL1 MAPK11 EIF3M TCP11L2 MT-CO1 AVPI1 NXPH4 EIF4EBP1 GBP5 KLHL21 CDK18 SLC35A4 PI4K2A SPICE1 VARS1 KLF8 PPP1R3E TRIM55 BACE2 COXFA4L2 TAGAP HSPA4 SQSTM1 KLF11 RNF112 SLC7A4 FBXL5 PML NIPAL1 PNCK C1QBP PLEKHA8 SDF2L1 GAPDH DRD4 BIRC3 ZNF83 NFIL3 TOR1B TLCD2 RPS6KA2 CD274 PJA2 AARS1 CYP4F11 FADS2 PHEX METTL26 IDI1 C5AR2 ITGAL CA9 TWNK DNAJB11 FAM219A SGK1 CCT5 SLC9A9 SCAP SFXN3 ALKBH2 XAF1 SLC35B4 CRY2 UMPS TMEM130 OGA SNX31 RENBP MRPS9 TRMT9B WNT9A PLD6 MT-ND2 RAC2 RNF141 PLK2 KBTBD8 MEX3B JMJD6 IZUMO4 OSER1 ATP2B4 KRT17 SPRYD4 FIBCD1 RGS2 P2RX4 KALRN LAD1 TP53RK NKX1-2 H2AC6 ETS2 NOC2L MRPS6 HCAR3 DRAM1 ZBTB25 CEACAM5 ZBTB7C GAL3ST1 FAABTP OSGIN1 PI3 PGF DTNA TRUB2 HMOX1 UBE2R2 ARHGAP40 MT2A IFRD1 SF3A3 GJB6 NCOA4 DNAJC11 PCDHGC5 PRKAR2B NECAB2 BAIAP2L2 DOC2B RNASE7 AJM1 IFIH1 CCN5 CCL26 JMJD7-PLA2G4B CTSC BCDIN3D NMU TBC1D3L RAB19 NOP14 FARSB FOSL2 SIK1 FNBP4 CDKN1C PECAM1 PBX1 SAAL1 MRPL1 VGLL1 RHCG TRIM25 SPDYE18 KLF4 DCUN1D5 C11orf68 CDKN2D DOCK11 ZNF35 SLC49A3 PFKP ZWINT FGD4 IGFBP5 PLEKHM1 LYNX1 H2BC11 CMSS1 MCCC2 MAP3K2 TMEM37 ASPA ATP12A CHAC2 CHMP6 PHF10 DEPP1 MTMR11 ZNFX1 SLC39A8 ERVMER34-1 GDI1 NOP2 NUP35 CENPO CCDC138 HGS RSAD2 RPL7L1 RBM14 PLAU KANK3 SULT1E1 ITPRIPL2 NECAP1 RCAN1 TKT SLC7A8 TMEM97 CD300A CXCL11 ALDOC PPM1K TLR1 CTIF TRNAU1AP IPCEF1 METTL1 MPHOSPH10 RCCD1 MTMR3 P2RY1 MB TFRC SNAPC1 GTSE1 QTRT1 SPTSSB RPL36A UBE2V1 RAB8B EXOSC2 STOML1 IRF6 DCAF4 NDNF ZNF581 ESYT2 FOXJ3 APEX1 OGDH MLH1 CLK1 UCK2 UNC5C TRIM22 TMEM47 GADD45B OLR1 CCNY KLRK1 PER3 GLB1L SYNGR3 MCM3 HIRA PPARGC1B CFI ROGDI RLIM SLC26A4 SYCP3 HIBCH STAT1 MSTO1 NACAD FUCA2 SOX9 RCBTB2 AGAP1 EGLN3 MYCBP FEM1A RPL6 TP53INP1 CPSF3 MAP10 FAM177B COQ8A MILR1 LARS2 SLC26A2 ACTRT3 ALYREF TUBGCP6 NDUFAF6 IFT70A PLA2G3 MT1E RFFL PFKL KCTD12 SRSF8 METAP2 PIGM RHBDL1 MRPL53 GPSM1 SVIP YLPM1 NETO2 ADD3 RIOK1 FZD7 PYCR1 KPNA7 TMPRSS11D GSPT1 ZNF561 ASNS SYT2 RPAP3 SPTLC3 CAB39L MLPH VSTM5 PSAT1 SOX7 KDR ENO1 IVD STARD5 IFNGR2 LIMD2 PNKD AMPD3 CRELD2 GCSAM APBA3 UBA7 STX1A CNOT8 ZC3H12A POP1 FBXO17 COL21A1 SLC16A3 DEXI PRSS53 CSNK1E EEF2KMT KCND1 EIF4EBP3 IFT20 LPAR6 GADD45A ST14 EIF3J NOL11 TIPIN SEC24A PSEN2 NUP37 GLI1 DDX28 COL20A1 UROD WNT10A SULT1B1 MYO5B NMB NAA15 SLC33A2 MARS2 TJP2 FZD8 RASSF10 ANG XTBD1 OMA1 SERPINB4 KCNQ5 TMPRSS13 FBXL2 ALDOA DBP CYP27A1 KCTD11 COA7 SESTD1 TANGO6 CXADR PIGR CFTR SLC26A5 GALNT3 ZNF544 RPTOR CXCL3 MAFF COL6A1 NUB1 LCMT2 ABCC4 CD99 GPI BORCS7 SDCBP2 SUN1 ZNF827 ARHGEF18 SPRR2F ACTBL2 IFI16 CDKN1B TESK1 TACO1 BARX2 EGFL6 FADS1 C1orf162 SIRPB1 DOK1 ATP8A1 IRS2 CRYBG2 VDR ID3 PTDSS1 THOP1 PAN2 ARFGAP1 CYP2J2 PSMA5 ADAT1 MXD1 NOL6 PPME1 STC2 KMT5C RRP36 MPZ FLNB ATP2C2 ZFP41 PA2G4 NOL10 LEP TAF4B TIMM8A ANGPTL4 KCNC4 FRY MRPL40 GRWD1 ZNHIT2 TSPAN17 DTD2 SNX33 NIP7 HSD17B4 MYCBP2 PER1 GPR143 MRNIP WASF2 GBP4 ABCF1 PNMA2 LRRC37B FUT3 ERN1 TRNT1 FRMD3 ZNF160 SCFD2 IDO1 C12orf56 GPR85 TTLL3 EIF5B TCF4 FYB2 GPAA1 ATR SP110 SOX2 POLR3G KATNBL1 MYC QSOX1 SDSL SOX4 ARHGAP30 CD38 FILIP1 FASTKD2 DUSP10 ALKBH8 TGM5 PHF1 S100A7A ATF3 PNISR ERFE TMEM38B TARBP2 P3H3 INSIG2 MRPS27 HSD17B10 MSANTD3 ADH1A SAT2 FST STAT5B CYB561 CCNB1 MT1G DCAF13 TFF3 NEU1 NBN ZNF766 NOS3 RIOX2 TRIM5 TYSND1 VEGFA PLEKHO1 PDLIM2 SLFN12 CNTN3 STIM2 TMEM131L GOT2 ABHD13 PADI1 IRAK3 SLC18B1 UTP20 HNRNPA2B1 WDR27 ARHGEF7 RYBP HAPLN3 HECW1 TIMM23 GPR157 SRSF1 OSBPL2 ARID3B IFT74 TREM2 MED27 ITGA5 SCN1B ARID3A SOCS1 VPS13D ALG8 SUOX RNF183 BATF2 VSNL1 GJB3 GJB4 NFIX ALDH1L2 LIAT1 JPH2 TOMM40L ACTL10 TLCD1 C2CD4A HNRNPAB ARVCF CXCL6 FBXL20 PRRC1 CHST9 CORO1A RNF103 SYT9 CCSAP PLPP6 EHHADH WFDC10B PPIL1 EGLN1 PSMG1 PKD2 FAF1 TINCR RNMT DNM1L CCDC86 IFITM10 PRSS22 ERO1A GFPT1 PTPRZ1 PGP SYT12 ZNF225 SLC25A28 COQ2 ANO8 RNF217 NCBP1 EIF2B3 NCLN VCAM1 DDX10 CSF1R IPO11 FASN RIOK3 PTPRQ GTPBP4 TXNRD1 ATG9B PSMD1 KDM7A SLAMF9 ST8SIA6 DNAJC25 PUM3 GNB4 LBH LVRN CXCL14 POGLUT1 TRIM35 MOB3B HMBS PIK3R3 HPS5 TCTN3 AFG2A WDR36 WNT7B IGFBP3 SLC1A3 ID4 PPP1R3G DHCR7 NFKB1 PSMD12 TNFSF15 ARLN SP100 NIFK OVOL1 SMIM29 SPAG9 SLC25A13 UNC5B LDAF1 PTPN12 ABCG1 S100A8 PSMA1 RTKN2 SUMO3 LPP PCDH17 LATS2 FOSL1 AHDC1 METTL8 RGS17 TNC AP4S1 GPR137B EIF2AK4 NRCAM ZNF485 GASK1B IFIT3 RMI2 TAGLN3 CPT1A GAD1 QTRT2 GSPT2 NBPF10 LRIG3 SLC25A12 GCLM URB2 IL27RA FNIP1 ZNF680 KLHL24 LRRC8A C2CD4B MT1F CNP BUB1 FAIM TSEN2 AKAP12 ZNF185 LNX2 FAHD1 COQ3 C1orf216 HMGB2 SMAD7 PKD1L2 ACP2 GALT GBP1 NDUFAF4 POLR1C MICAL3 ARHGEF38 LRP2BP MRPS11 HTRA1 RGS7BP FTL CACNA2D2 ABCB8 GOLGA7B NOP58 MT-ATP8 FOSB KRTAP5-1 PLXNA3 SLC15A2 HMOX2 JAGN1 PSKH1 DHDH CLK3 MANBA PLIN2 KRT16 NECTIN4 TEX29 H2BC9 NIPAL3 SAMD9L PDK1 EHD2 SLC6A14 TFEB MKRN2 PNPT1 NME1 GULP1 TMF1 NCOA7 RGL1 CEP44 ACOX2 MGAT5 ZNF253 TMEM91 TSC22D1 STEAP2 ANGEL1 ATP6V0D2 SENP3 TIMM23B RASSF9 TOR1A SPHK1 ZNHIT6 RBMXL1 TSPAN8 XRCC3 CYB561A3 HLA-G GAN NEXN DNM2 IRF2BP2 ACP5 FDFT1 EBNA1BP2 SUB1 CYP4Z1 PRMT7 STRIP2 ANKRD34B NIT2 UBC COL11A2 ITPK1 PLEKHG7 PPA1 SLC25A29 RASSF1 TCF7L1 ESD MON1A METAP1D CXCL1 FAM13A GAB2 PGK1 HSPA6 ATRIP ZBTB10 ITPRID1 ISM2 SLC25A5 NCOR2 SLC25A44 LLPH SSB ZC3H6 GSTM1 MCEE TLR5 CCT7 UBAP1 HILPDA ATXN2L ATXN7L2 ZNF512B SEC24D SUPT16H SLC12A2 LIN54 MRPS35 KRT14 HPS4 ZMIZ2 GLT8D2 HEATR3 PWP1 KLRD1 SCRG1 KHDRBS3 WDTC1 RIPK3 ALDH16A1 MAP2K1 PRTFDC1 PPP1R3B STK32A TNFRSF11A SLC2A13 GRPEL2 TMEM69 CAPN14 PCSK5 TCP1 FUT2 ANO6 GPRC5C JUN ABCC10 FLOT2 TSEN15 SRGAP2C SLC5A8 CAPN13 MAFG TMCC3 RASSF4 CDC42EP1 N4BP3 ANKRD13A MAP1S SAMD8 ITPR1 MXI1 RMDN2 TNIP2 NAP1L5 TMEM132B FDXACB1 RESF1 CFH CRYAB GART IFIT1 TMT1A SCYL3 NUDCD1 NT5C3A THG1L UBLCP1 NDN HORMAD1 MRPL35 PFKFB4 PDLIM3 ZNF334 NUPR1 VASN ZNF37A ANKEF1 GEM CYCS OGFOD3 FAM120C METTL22 LMO7 ACSS2 ENO2 MPHOSPH6 IDH1 NDEL1 ZNF841 SSPN TNFSF10 HPS6 SEMA3B PSAP LMAN1 AIM2 ZFHX2 SERPINE1 PANX2 DNAJC30 DOLK SYTL5 SYNJ2 ARFGAP3 CMIP ANAPC7 REX1BD POP5 ZNRF1 TMEM65 SLC25A20 SNCAIP GYG2 ERICH5 SLC6A6 TBC1D15 POLR1A EID2 DNAAF10 FAXC ACACA DPH2 SH3YL1 CACNB3 CCDC71 MAP1B SNTB1 SLC27A4 KANK1 SSBP1 MAFB MOCOS MRPL4 DYNLT2 FMNL2 PIAS2 ATP5F1A INPP5J AMN1 SPIRE1 PLEKHH2 FLCN FOXA3 SLC1A1 DDX46 SMIM12 PHETA2 CYP4F3 C13orf46 FLRT3 DDX21 MX1 CEP95 LRATD1 DLGAP4 STEAP1 WDR45B MAK16 GARRE1 GPR37L1 RRS1 PDCD11 JUP MX2 ZFYVE27 USP42 KRT15 COX7A2L LRRC4 SDC3 UBE2H DENND2D REXO4 GPR39 TSC22D3 C1orf54 DIP2A TP53BP2 FAM114A1 TVP23B DOCK6 TTC9 PUS3 TRIM26 RAN SLC2A1 DNAJB2 KANSL1 DHX57 MRPS16 BCL2L15 PKD1 EXOC3L4 HS3ST6 PHF3 CRTAC1 DARS2 FUOM ERMP1 VPS37D FAM153A DNAAF2 TBC1D20 RORA SLC5A5 HSD11B2 ANKRD53 KIFBP STXBP1 PKIB GFM1 BHLHE40 ZNF30 CHST2 RIMS2 FKBP5 STBD1 PRSS3 POU2F2 YPEL2 ZNF331 ZNF319 ILF2 CSRP2 CYTH4 FNDC4 SNAPC3 UBTD1 DUSP15 PPP2R1B TRMT1 TTBK2 PPP2R5B CSF3 TMEM9B HFE MGAM RAB11FIP5 FAM193B UBL3 SNAPC5 RRP15 LENG9 RNF175 USP5 ADA ALKAL1 ZNF395 SYNPO2 ZNF703 MED15 CIAPIN1 PLEKHG4B CTH TRIM6 SDAD1 HES5 ERP27 SAMD5 ANK3 UTP14C C14orf39 TNNT1 EEF1AKMT4 TGS1 SWI5 GSTA4 SGK2 BRPF3 GRHL3 ATP5PO IL20RA WDR4 PPFIA4 ACKR4 SLC30A4 APLP2 DACT1 TM9SF2 CLDN7 ADM EXOSC4 GTF2IRD1 CADPS2 DGKH UBE2O MRPL47 NDUFB3 UTP15 CIB1 GPAT3 ARHGAP19 APOO TMEM177 DSN1 HSD17B7 COL8A1 PALD1 STAC AKT1S1 COA4 KRCC1 MAPK6 ARMC6 AXIN1 CERK RHPN2 SLC8A2 NOX1 PGBDF NIPA1 GRAMD1A DEFB4A CFAP20DC MAF CD83 LMLN C2orf72 LIMK2 KCNJ2 YOD1 KSR1 FMO2 YPEL1 TMPRSS4 NDUFA9 CAND2 TMEM81 GPATCH4 BATF ZDHHC18 ARHGEF1 RIDA TEF PUDP FAM241A SLC11A1 CEP41 ECHS1 DDIAS MYADM BCAR3 RBM33 ARL5B SIRT1 PTMS TIGAR HGH1 PRPS1 JMJD4 FJX1 CSGALNACT2 LYRM2 POPDC3 MRTO4 ARL8A MRPL16 ACAP1 ITPRIPL1 RAD54L P4HA2 OLFM4 FARS2 NUFIP1 TPD52 CMPK2 ADSL RIMKLA AIFM1 LMO3 IFIT5 THOC7 CTSV ABCA6 TFCP2L1 CCNI CYB5R2 EEF1A2 CAST PYGL LARGE2 TLCD4 PDCD4 HCCS TRMT10C NOM1 FTH1 PRMT3 FKBP3 CHMP3 SEMA4D RFX5 RTN4R PUS7 DUSP5 PGM3 RHOBTB2 RASSF2 PFKFB3 CLDN12 NDUFC2 RTP4 SURF6 MALL TRPV3 AMOT TMEM269 LAP3 DTX3L GMNN NOP56 PTAFR HSD17B14 PICALM ADAMTS17 PLXNC1 DVL2 KLC1 CTPS1 RALGDS CDC25A CDKN1A PTGS1 RELT KLHL35 PARP9 HLA-DOA UNC119 LSS CILK1 DENND2C C3AR1 OSBPL10 GDPD3 TMEM74B CFB CSPG4 PRDM11 KCNMA1 S100A9 MAST2 C1orf21 NR1D2 PCDH19 NDRG4 MYBBP1A CXCL13 ANKZF1 ECHDC1 HKDC1 HPF1 POLD2 EEF1E1 SAMHD1 COPS4 VKORC1 LRRC31 FTSJ3 OTUD3 INAFM2 RAPGEF1 GABARAPL1 ANKRD10 PYCARD MVK AGO4 ELF3 SPSB1 GPRC5A FN3K IGSF9 ZNF793 PRMT6 LSMEM1 TRIM14 ZNF385A TK2 MRPS10 GDF15 PUS1 ADIPOR1 COL4A3 FKRP GTF3C6 PARP11 TRIM69 FAM162A BTG1 SUSD4 CXCL5 TSPAN7 MME TLR7 ACTR3C ACSM6 WDR3 TRMT6 WDR86 NUP42 RNF223 PPP1R3C PRDM16 ATP2A3 TYW2 GPX3 SLC22A23 ALOX12 ALS2CL CDCP1 MT-ND6 SF3B4 NAB2 PINX1 FIGN RIGI IGFN1 NARF SLC17A5 NUBPL USP40 ISG20L2 TRPV4 RSRP1 VPS35L TSR1 SHMT1 TOR3A ITPRIP HMGCS1 FOXO3 WSB1 CCDC80 ARHGAP26 ZC3H13 EML1 POFUT2 THADA ADGRB2 PRSS8 TMED3 HEXD CCDC137 MARF1 SAMD4A CCDC142 DNAJC22 POLR3H VWA1 CSF1 QPRT NKX3-1 FAM168B KIF20A TGFB1 ADSS2 SMC5 CLCA2 EPN2 PKM MRPS33 F3 TINAGL1 MRAP2 SH2B3 ZNF747 NMI ELOVL5 FSCN1 FBP1 RPL10A KYAT1 MAFK OR2I1 PITPNM2 STAT2 FBXO4 AURKC GNRH1 ATIC FAM110C CKAP2 PNRC1 LTV1 ITPA CD226 GPT2 ZNF648 PSORS1C2 PIGW CACNB4 PARD6B HIF1A WDFY2 TBL3 SMIM30 NOL3 EI24 PPRC1 NUDT19 TAF9B HACD4 NOP9 NNMT ZFAND3 CDCA7 CTSE NOPCHAP1 ERCC4 KLC4 CHSY3 FGFR1 PIK3CB ARTN PRDM1 LETM1 SLC7A11 TMEM61 TNXB ZMAT3 TNFRSF25 SMARCA1 SETD6 BIN3 RCOR2 SNAI1 DAB2 CCDC93 KISS1R TMEM139 SHB AXIN2 ZNF516 LAPTM5 TENT5B CISH GDPD5 TAF7L SNRPD1 DNAJC28 DAPK2 TAP2 SLC2A3 NOC3L IGSF10 MGST3 DDIT4 SMAD3 SLC46A3 ATP10A SERTAD2 MMAB RBPJ KNSTRN ITPRID2 WDR74 RASSF7 ZNF572 ZNF483 DPYSL3 HERC6 ISOC2 TMEM263 GUCY1A1 GPCPD1 SPDYE16 PDXDC1 NUMBL EXOSC9 MT-CO2 HARS1 ADRB2 C9orf72 RNF144A MINK1 PADI2 NUDT17 MRPL20 UAP1L1 BMERB1 CASP8 SMAD9 MT-ATP6 HERC3 MEIS3 DDIT3 PARP1 NUCLEOLIN PSORS1C1 CYP26B1 SLC2A6 IMPG1 UGGT1 PPP2R2C ZNF268 HAP1 MT-CO3 LPIN3 YEATS2 SLC7A7 CLDN4 DEAF1 SYT11 S1PR5 KCNK3 GMCL1 SPP1 UTP3 POLR3E ZFYVE26 NCKIPSD EFNA3 SLC25A17 ELAC2 S100A7 FBXL6 GNL3L C18orf32 AHNAK2 TMEM217 SMCO4 TXNDC9 APOL3 CIITA FRZB ADPRS YWHAB OASL RNF38 MITF SERTAD4 MMP28 NOP16 KDM3A MMRN2 LIMCH1 LRG1 FHOD3 KDM6B ANKK1 HDAC5 SLC2A9 MEF2C LARP6 SH3KBP1 NHSL1 TPI1 MNMIP1 CCNA2 TRIL DHX29 MIOS PCNA BORCS6 NEU3 MTPAP PRPSAP1 PLEKHS1 PLAUR ANGPT1 SERPINI1 SGPP2 CRACD CELSR1 VLDLR MICA ZNF620 TPBG RNF207 PNO1 SRM LBHD1 PYCR3 PLOD2 CHRM3 NFIA GRHL1 ACSL5 RPUSD2 INHA SYNGAP1 DIPK2A BCS1L SEC31A KARS1 GDNF LEPR JAM3 CD34 SNRPF SH3GL3 RPP40 PAG1 SLC25A36 SH3TC1 FOCAD RXYLT1 P4HA1 ZDHHC14 SPAG4 SCO2 ADISSP RBFA YPEL4 CYSLTR1 LSM5 IRF1 TIMM8B FSD1L PIM1 SLC29A2 NMNAT2 SLCO1B3 C12orf43 NDRG1 ERRFI1 RPAP2 CHL1 GAR1 CSTB SERINC2 ADPRH TFF1 SCLT1 FGF17 INKA1 RNF19B JDP2 PSTPIP2 COL23A1 MGAT4B PAK1IP1 HLA-DMB OST4 KCMF1 TTC12 BCL2L14 ELAC1 PTPRR DENND2A RAB40C MVD TNS1 CLDND1 ITGB8 GRIK5 ARHGEF10 ADAMTS1 OAS2 PRODH BYSL TSPYL5 LRAT VMP1 ACADM UGT2B15 SHC4 TMEM158 MAPK8IP3 CS THEMIS2 PPP1R13L DDX3Y TCF7 SNX17 BNIP3 SCN5A PSMC2 ATXN1 UTP11 IMP4 TNFRSF10D ZBTB43 AGPAT2 CCL5 PLPP1 SCNN1G BCCIP LGALS2 CEP78 TUBE1 DHX33 DDX49 SFXN2 CAPN7 RASSF3 SRSF5 RBM8A WDR43 NUDT16 MTIF2 ZNF69 RUVBL1 GOLGA2 IGIP SERPINA10 LDHAL6A C2CD4C ATP5PB CLCN4 GDAP1 ZNG1A NMT2 CA8 APLN TSLIG3B RPUSD1 WDR12 HERPUD1 NXNL2 SLC25A4 CARMIL1 PYURF PBDC1 CA12 IER3 PPP1R10 KCNJ5 QRSL1 HSDL1 AOC3 CYP8B1 RAP2B SRP19 SNX25 PSME3 PGM2 PNPO FARP1 UTP14A AEN DCBLD1 PHF21A IFI35 TCEAL4 ALDH1B1 ABCF2 P4HA3 VMAC ARRDC2 UTP4 LRRN1 TYMP CLN8 DNAJA1 RPF1 ARMCX1 CXCL10 ARG2 PI4K2B ARL14 MT-ND3 CENPF CBFA2T2 MCHR1 TRIB3 CYP2C8 KIAA0825 KLHDC7B GGT1 FBXO9 LYPLAL1 SIGMAR1 FDPS KRI1 ARRB2 STARD7 SLC12A9 FAM181A TSC22D2 HK2 PXDC1 RNF187 SCO1 CD7 NPEPPS HECA SEMA6D LMBR1L ABLIM3 CAVIN2 MED8 MEX3D MSMO1 TTF2 PAQR4 SKA2 PIK3IP1 PROM1 CBL DCK EIPR1 THSD7A IDS FAM20A PSMA4 NSMCE4A ACAT2 GEMIN6 TRMT44 TTC27 TSFM PFAS IRAG2 CASKIN1 FAM3D LAMB3 LOX HOOK3 SDR42E1 H1-0 ZNF629 TMEM203 MNX1 LDHB SPIN4 SYT7 TYW3 SYT15 TM4SF1 SLC5A3 HGFAC MRPS7 FCHSD1 TNNT2 AASDHPPT AHCY DDX20 CREBRF DUSP1 KPNA2 RELA PDXK CROT FLAD1 KMO C11orf96 GBE1 DEPDC7 MBOAT2 RAB11FIP4 RUNX2 UCP2 LOXL2 FBXO32 GOLGA8A LSG1 ACP3 FA2H SELENOM M1AP DDX17 HSPD1 AMIGO1 BASP1 FCRL2 SPNS2 ZFP3 PHACTR2 ALPL CCNG2 TNFSF14 JMJD1C ZNF641 ST6GALNAC1 EZH1 XKRX SEMA4B FERMT2 RASA2 RIC1 ABCE1 EXTL2 EIF1 RCN3 FH B3GALNT1 ELP6 POFUT4 UCN SMURF1 TMEM44 PPARD GCKR GNA15 LYAR UNKL PPP1R9A LRP1 ZFC3H1 CD1D EFNA1 OCLN LCORL S1PR4 SRSF2 CAMK2N1 JMY TOMM22 MYD88 TM7SF2 KL CX3CL1 CTSA ZNF592 SPINK1 KCNK1 ACBD6 THSD1 RALGPS2 MFGE8 MGME1 MT1X PTCD2 AFG1L MMP13 RMDN3 SLC11A2 SLC22A17 UPP1 SLC9A3 NRIP3 PCSK9 MDN1 DPH5 ANLN MPV17L ANK1 EME2 POLR3B SH3RF2 SACK1G TBCEL TMA16 BCL2L11 DNAH11 BCAT2 NIBAN2 WNT4 FYN MRPL3 RIPOR1 DKC1 SIRAL1 TOP6BL ETV7 CLK4 POLR1B CXCR4 MAP2K6 MKNK2 KRT80 BAIAP2L1 NAPSA SAMD9 ULK1 BNIP3L PLXNA2 TUBB3 CEP250 BLACAT1 TMEM106B DBI TMEM123 KDM4B IFIT2 CRYBG1 RWDD2B GLRX CPSF2 CXXC4 MOGAT2 RIOX1 ADSS1 C12orf76 HNMT ODAPH WDR35 BNIP5 PPP1R18 PROSER2 TRMT5 RCL1 ABHD15 LYSMD2 CEP152 MRPL15 HEATR1 ALKBH5 BRIX1 LURAP1L VOPP1 VAT1 DCP2 NPC1 RPL26L1 IKBKE FOXB1 CLIP4 BBS12 GFM2 CLEC2B MAP4K3 FEM1C FOXC1 RDH13 FHIP1A ABI1 FAM185A DDX54 KCNC3 SEMA6A MECOM RAD51C MLKL PLXDC2 STARD13 TOMM40 RRP9 CRLS1 GAS2L1 CSTF2 EID1 KCTD7 CLIP2 TNFAIP2 MACC1 LDHA UBXN7 LPIN2 KRT4 SPDL1 FOS ICAM5 PPP1R15A HSF4 RTN4IP1 KDELR3 NUP88 PCYT2 ST3GAL3 EPSTI1 CDC123 SLCO4A1 USP18 SERPINB7 PLAG1 TREM1 WEE1 DAPK3 SLC6A8 MEN1 CCT3 ACY1 CCT2 SERBP1 ACKR2 SH3BP2 RBM45 SYDE2 CHD2 MAP7D3 NR1D1 WARS1 CCL2
